Paper: PMC12055743
Gene lists read by software from the paper's tables and supplementary files (Rummagene). Names were converted to human gene symbols, whatever the organism studied; row order is not kept.

Column: 10815_2025_Article_3409.nxml-Table_2-Gene; 10815_2025_Article_3409.nxml-Table_3-Gene
Genes (14): ABCD1 CENPI CEP85 ESR1 HUWE1 MEIOB NAP1L3 RBBP7 RBMXL3 SPO11 STS TERB1 USP26 ZCCHC13

Column: 10815_2025_3409_MOESM1_ESM.xlsx-Sheet1-Column1
Genes (157): ADAD2 AGPS AHRR AR ATM BAX BCL2L2 BOLL BRDT BSG CCDC157 CCDC42 CDH5 CDK2 CENPI CEP63 CHFR CKS2 CLCN2 CLDN11 CLPP CREM DAZL DDX25 DDX4 DHH DMC1 DMRT1 DNMT3L E2F1 EHD1 ENTPD6 EXD1 FANCA FANCM FBXO43 FHL5 FKBP6 FSHR GCNA GJA1 H2AX HENMT1 HFM1 HMGA2 HORMAD1 HSF2 INSL6 IP6K1 KASH5 KISS1R LHB LMTK2 M1AP MAD2L2 MAGEB4 MAJIN MAST2 MCM8 MCM9 MCMDC2 MEI1 MEI4 MEIOB MEIOC MLH1 MLH3 MORC1 MOV10L1 MSH4 MSH5 MYBL1 NANOS2 NANOS3 NLRP3 NPAS2 NR5A1 NUPR1 PANK2 PARP2 PATZ1 PDHA2 PIN1 PIWIL2 PIWIL4 PLD6 PLK4 PMS2 PNLDC1 PRDM9 PSMC3IP RAD21L1 RANBP1 RANBP2 RBBP7 RBM5 RBMXL3 REC8 RNF17 RNF212 SBF1 SETX SHOC1 SIAH1 SIX5 SLC4A2 SMC1B SNRPA1 SOHLH1 SOHLH2 SOX30 SPATA22 SPINK2 SPMIP7 SPO11 STAG3 STRA8 STS STX2 SUN1 SYCE1 SYCE2 SYCE3 SYCP1 SYCP2 SYCP3 TACR3 TAF4B TBPL1 TDRD1 TDRD6 TDRD7 TDRD9 TDRKH TERB1 TERB2 TEX11 TEX12 TEX14 TEX15 TEX19 TMEM203 TOPAZ1 UBE2B UBR2 USP26 USP9Y UTP14C VCX3A WNK3 WT1 XRCC2 YBX2 YBX3 ZFX ZMYND15 ZSWIM7
